Paper: PMC10104878 (part 87 of 99)
Source: Rummagene, which extracts columns of genes from supplementary tables. Genes are given as human symbols even where the study used another organism, and not in the table's order.

Column: 41419_2023_5788_MOESM3_ESM.txt--Unnamed_1014
Caption: on five independent GBM expression datasets for all the human TFs [33] (Supplementary Table **S2**)  Supplementary Table S2
Genes (37): GARIN3 BSND SOCS1 IZUMO4 PREX1 CYB5R5 HTR1A MAGEB4 ZNF609 CIAO3 FBP2 CTSW ICA1 RARG C7orf25 MC2R NPBWR2 TEX13A EXPH5 GPRIN2 CACNG5 UPB1 ADAM32 HS6ST1 KRT73 GPR4 LRTM1 DNAH2 HBEGF EDA2R MRAP PCLO EPOR DAB1 CLDN18 AKAP4 USP15

Column: 41419_2023_5788_MOESM3_ESM.txt--Unnamed_1015
Caption: on five independent GBM expression datasets for all the human TFs [33] (Supplementary Table **S2**)  Supplementary Table S2
Genes (34): GDNF IL36A PVRIG PPIL6 ARHGAP44 KRI1 NPBWR2 TLL2 INTS5 TJP3 CEACAM6 MC3R COX4I1 PDE5A SLC25A43 CYB5R5 C11orf16 TFF2 DNAAF8 IL1RN SCEL TNFRSF9 HTR4 TNKS SLC18A3 MTHFD2 LIMK1 GFRA4 NPHP4 DPYSL4 C10orf53 KCNK15 LMNA SH3RF2

Column: 41419_2023_5788_MOESM3_ESM.txt--Unnamed_1016
Caption: on five independent GBM expression datasets for all the human TFs [33] (Supplementary Table **S2**)  Supplementary Table S2
Genes (37): INO80B GRK5 CRCT1 ODAPH MAML3 SLC36A1 HCN2 ASMT OMP KCNAB3 SEC14L4 ROS1 USHBP1 ADAM18 CHRNE THADA PDPK1 CACNA1B NF2 TRIM48 LIPC GPM6B PCDHGB5 CACNG4 ART1 PAWR FGF16 VPS53 KRTAP7-1 MTNR1A KLHL35 C16orf82 RUNDC3A ASCL3 TFF3 TNS1 CRTC1

Column: 41419_2023_5788_MOESM3_ESM.txt--Unnamed_1017
Caption: on five independent GBM expression datasets for all the human TFs [33] (Supplementary Table **S2**)  Supplementary Table S2
Genes (34): EML2 PIDD1 CDK3 ITGB1 NLRP9 PAWR HTR5A SPMAP2 CCKAR IGL PRR15L AP2B1 WDR55 WDR87 MAJIN TMPRSS11D CCDC116 SCGB2A2 S100A7 FGF16 KHDC3L KCND3 PRPH2 PSG4 AGFG2 WNT6 TGM1 FOXA2 SPDEF DIAPH1 PITPNM3 OPN1SW EVI2B R3HDM4

Column: 41419_2023_5788_MOESM3_ESM.txt--Unnamed_1018
Caption: on five independent GBM expression datasets for all the human TFs [33] (Supplementary Table **S2**)  Supplementary Table S2
Genes (34): TGM3 PCDHA5 CTRL CASP10 MOS RPL3L RAB40C PRMT2IP KIRREL1 CACNA1H ACSBG2 FAR2 LILRB5 TBC1D2B CEACAM4 SSX3 ADGRF3 ZNF764 REG4 TMEM94 ABHD8 GDPD5 MIP OR1G1 MUC5AC OR51B4 SLC22A23 ADAM30 TYR F13A1 NLRP10 DCSTAMP IZUMO4 MAGEA4

Column: 41419_2023_5788_MOESM3_ESM.txt--Unnamed_1019
Caption: on five independent GBM expression datasets for all the human TFs [33] (Supplementary Table **S2**)  Supplementary Table S2
Genes (30): TNFRSF17 LHB COLQ UCP1 HOXB8 TUBB3 CYB561A3 TMPRSS13 SERPINB12 OR51B2 P2RX6 SPMAP2 GRM5 CER1 MIER2 RS1 THTPA CCL1 SLC5A8 CCDC177 NDRG2 GSE1 ZC3H3 TAS2R9 DCUN1D2 PODXL MLLT10 DRC12 TRPM1 ELOA2

Column: 41419_2023_5788_MOESM3_ESM.txt--Unnamed_1020
Caption: on five independent GBM expression datasets for all the human TFs [33] (Supplementary Table **S2**)  Supplementary Table S2
Genes (32): ZNF688 SLC1A6 MC4R OTUD7A KIRREL2 S100A7 CELSR1 FFAR3 STKLD1 FAM149B1 WDR93 SERPINB11 TFG SPAG9 CIDEA SLC24A2 UCP1 RGS12 FBN1 F12 CCL24 PRRC2B FGFBP2 BCL2L14 SLC5A2 MMP15 GZMK SSTR3 NKX2-1 OGFOD2 CD300C SLC38A7

Column: 41419_2023_5788_MOESM3_ESM.txt--Unnamed_1021
Caption: on five independent GBM expression datasets for all the human TFs [33] (Supplementary Table **S2**)  Supplementary Table S2
Genes (34): PRAMEF12 VCX2 CEACAM19 TCF3 SNTB2 DNASE1L2 TLX3 PLA2G2E MYCBPAP FOXL1 SAG SPPL2C DUSP21 RANBP1 KMT2A AQP5 MVB12B SEC16B GPR32 TPSD1 RASGRP2 AIF1 NIN PRAMEF10 KREMEN2 TFEC ZC3H12B OR1A1 DPYSL4 PDE3B GP9 KLK3 MMP17 DLX2

Column: 41419_2023_5788_MOESM3_ESM.txt--Unnamed_1022
Caption: on five independent GBM expression datasets for all the human TFs [33] (Supplementary Table **S2**)  Supplementary Table S2
Genes (34): FLT3 FSCB NPBWR1 OSER1 AQP10 CD160 GRSF1 TMEM204 CATSPERG SLC22A23 CCL21 ACACA MTMR8 NLRP3 CYP11B2 ACTN3 SNTB2 KCNMA1 MEAK7 DOC2B DKK1 TM4SF5 CABP4 PLA2G2E OR2F2 MPO EHMT1 SYNM ACE CIDEC KCNQ2 RSPH6A TFAP2B EDA

Column: 41419_2023_5788_MOESM3_ESM.txt--Unnamed_1023
Caption: on five independent GBM expression datasets for all the human TFs [33] (Supplementary Table **S2**)  Supplementary Table S2
Genes (33): DIPK2B KLF15 SLC39A9 SULF1 ACRV1 ANKEF1 DISC1 PRLR ZNF385C ULBP1 MPZ INSL6 MTMR8 MUC3A SPRR4 P4HA3 BCORL1 MUC2 CD177 PDPK1 C4orf17 SYNGR1 FBXO9 ZNF358 GPR137 DNM2 DCSTAMP IDI1 CYP2C9 CHRNB1 FASN DDX4 FOXA2

Column: 41419_2023_5788_MOESM3_ESM.txt--Unnamed_1024
Caption: on five independent GBM expression datasets for all the human TFs [33] (Supplementary Table **S2**)  Supplementary Table S2
Genes (33): F11 OR2J3 GLRA1 TMPRSS2 WDTC1 GIGYF2 H6PD CYP2D6 GP2 ESYT1 ATOH1 PGLYRP1 HIPK2 NTF3 DHX34 GDF9 FAM47B CCDC170 LMAN1L IL17A RGL3 RIN3 LAD1 DOHH CACNA1I PRDM15 CCDC88B PVR POMK JRK CACNG2 UTP18 DDAH1

Column: 41419_2023_5788_MOESM3_ESM.txt--Unnamed_1025
Caption: on five independent GBM expression datasets for all the human TFs [33] (Supplementary Table **S2**)  Supplementary Table S2
Genes (31): AGPAT2 OPN1SW GOLGA1 ATP10A LHX3 NEUROD4 PTGER4 TMPRSS3 SCN5A CENPO ITPK1 KSR1 ARHGAP45 SEMG1 SLC22A24 ACTN3 SMTNL1 GLRX3 SFN TAF6L TXNDC2 TAS2R13 TCF3 HTR3C BMP1 LPIN1 HHIPL2 POU5F1B NEU3 L3MBTL1 SOCS7

Column: 41419_2023_5788_MOESM3_ESM.txt--Unnamed_1026
Caption: on five independent GBM expression datasets for all the human TFs [33] (Supplementary Table **S2**)  Supplementary Table S2
Genes (37): NOL12 CDH23 VPS53 CCL25 FERD3L CCL11 IGSF22 ADCY10 GJD2 BRD3OS TNXB ADAM12 RAB38 OR1G1 FGF16 A4GALT S1PR5 DAPK1 KCNG3 SPATA31H1 WNT11 BDKRB1 EPM2A CCDC196 NHLH2 EFCAB5 WFDC8 TAS2R8 ATP2C2 MADCAM1 USP36 HPS6 PRAMEF11 TMPRSS4 RECQL5 SGSM2 COMT

Column: 41419_2023_5788_MOESM3_ESM.txt--Unnamed_1027
Caption: on five independent GBM expression datasets for all the human TFs [33] (Supplementary Table **S2**)  Supplementary Table S2
Genes (33): PTK6 SLC22A6 ZNF625 KCNC4 CER1 G6PD SSUH2 RASA2 PTEN OR51E2 NIPAL2 RPRD2 SSTR5 BCL2L15 TRA SLC30A3 PHLDB1 MYO3A H2BC11 GNAT1 PEBP1 TNFRSF10C TRIP6 SEMG2 WDR59 ELAPOR1 TFF1 CCL17 E2F4 VPS53 KLK1 DRC7 AAK1

Column: 41419_2023_5788_MOESM3_ESM.txt--Unnamed_1028
Caption: on five independent GBM expression datasets for all the human TFs [33] (Supplementary Table **S2**)  Supplementary Table S2
Genes (34): OAZ3 FGFBP1 ZNF609 CDKN2B B3GNT6 FN3K HDC RBP4 FGF4 UTF1 INSL6 TNFRSF10D CCL21 KRT31 UCP1 PIWIL2 TNFAIP8 B4GALNT3 ARHGAP23 RNF122 KDM4C TCF3 CLDN2 RBM12B SLC36A1 CAMK2B H4C13 CDC5L FRMD4B STK38 OR3A3 RAB2A LRRC52 GFRA4

Column: 41419_2023_5788_MOESM3_ESM.txt--Unnamed_1029
Caption: on five independent GBM expression datasets for all the human TFs [33] (Supplementary Table **S2**)  Supplementary Table S2
Genes (29): YPEL5 REXO2 BLK C11orf86 MUC8 GBA3 TGM2 TM6SF2 ANK1 CLDN1 NDEL1 PDE4C RBFOX2 PSG6 CIT MUC3B PKNOX2 PIANP CD40 B9D2 CCL22 TNFRSF8 RBBP9 SLC39A5 MR1 URB1 RASAL1 NHERF4 TAS2R7

Column: 41419_2023_5788_MOESM3_ESM.txt--Unnamed_1030
Caption: on five independent GBM expression datasets for all the human TFs [33] (Supplementary Table **S2**)  Supplementary Table S2
Genes (30): PRLH LRRC75B ORC1 CCL24 PTPN22 TNFRSF9 KCNJ12 XYLT1 STUM EPS8L1 RASGRP2 DOHH PRELP OR2S2 PLEKHG3 CASP10 CCDC197 ARID1A NXPH4 PSG2 PLAAT2 INSL6 G6PC2 APOOL TAF1 NAT2 PVR PDXK ARHGEF5 ZNF598

Column: 41419_2023_5788_MOESM3_ESM.txt--Unnamed_1031
Caption: on five independent GBM expression datasets for all the human TFs [33] (Supplementary Table **S2**)  Supplementary Table S2
Genes (28): TINCR CD3G TNFSF8 PKMYT1 TEX13A GGN LPCAT4 ATP4A PSTPIP1 THSD4 CHD5 CYP11B2 ACOT6 HPX DUSP21 PROK1 G6PC2 HDGFL3 SLC49A3 DEFB126 CD7 BSPRY PROX2 SLAMF7 FSHB NPR3 FBXL4 TTC38

Column: 41419_2023_5788_MOESM3_ESM.txt--Unnamed_1032
Caption: on five independent GBM expression datasets for all the human TFs [33] (Supplementary Table **S2**)  Supplementary Table S2
Genes (31): SPMIP3 OR1A2 TMED8 AZU1 ADD2 MYL11 H2BC17 MCHR2 ZMIZ2 HDAC11 SFN OGFOD2 CRTC1 PYDC1 PRDM8 ZNF335 BDH2 GCNT1 MTSS2 TMPRSS4 DCLK2 QTGAL OR51E2 CD1B TAS2R9 NXPH3 SIM2 GABRA6 ACOT11 TNK1 WNT8B

Column: 41419_2023_5788_MOESM3_ESM.txt--Unnamed_1033
Caption: on five independent GBM expression datasets for all the human TFs [33] (Supplementary Table **S2**)  Supplementary Table S2
Genes (29): CHIT1 IL38 RAB3IL1 KANK1 SRPX2 OR12D3 HGH1 GALR3 ANKEF1 MORN1 CHAD SPEM2 PEX16 TPSD1 FGF21 SNAPC5 JAK3 ZNF672 TNNI1 ADCY2 CAMK2A TAS2R3 KRT75 DNAAF1 ARR3 COMT BTF3 CACNA1E KLK15

Column: 41419_2023_5788_MOESM3_ESM.txt--Unnamed_1034
Caption: on five independent GBM expression datasets for all the human TFs [33] (Supplementary Table **S2**)  Supplementary Table S2
Genes (35): CACFD1 OR2W1 RBKS PIWIL1 TNR SLC25A47 APOBR ATP9B AMPD3 TBXA2R MSMB SLC9A3 DRC5 MUSK VGLL1 IL1RN H3C12 KIF2B EPHA5 NEUROG2 OR1D2 NOS1AP MDGA1 ZC3H7B MRM1 ACVR1B HNRNPDL XCR1 IL12RB1 CD1C KRT4 CACNG6 OAZ3 MNX1 PTCHD1

Column: 41419_2023_5788_MOESM3_ESM.txt--Unnamed_1035
Caption: on five independent GBM expression datasets for all the human TFs [33] (Supplementary Table **S2**)  Supplementary Table S2
Genes (32): MUC3A ADM2 KHDRBS2 LCE3D SOCS7 SLC5A7 ASB5 GDF15 THRA MED31 GJB3 ERICH1 GNA15 MST1R USP19 CCDC85B G6PC2 HSPB7 SYDE1 AMHR2 TOP3A GSTT4 KIF17 EPOR KLK12 CHST3 XCR1 IL17RC OTUD7B DAPK2 ISX PRDM15

Column: 41419_2023_5788_MOESM3_ESM.txt--Unnamed_1036
Caption: on five independent GBM expression datasets for all the human TFs [33] (Supplementary Table **S2**)  Supplementary Table S2
Genes (31): CDH23 ADAM2 MTNR1A FAXDC2 MILR1 PSG1 CCDC57 IQSEC3 COL11A2 COQ8B TP63 TAS2R3 VPS53 MATN1 CXCR5 PRKCA ZNF460 GJA10 GRIP1 NCAPH2 EVPL TJP3 CCNL1 N4BP2L1 CR2 NEBL GRHL2 TRMT9B MYEF2 HTR3B PRTG

Column: 41419_2023_5788_MOESM3_ESM.txt--Unnamed_1037
Caption: on five independent GBM expression datasets for all the human TFs [33] (Supplementary Table **S2**)  Supplementary Table S2
Genes (31): TPSD1 BBLN CCNP NPTXR MYO18B PMCH TBX6 C19orf33 CD209 EPS8L1 TRIM67 CHP2 N4BP1 SLC22A7 DNASE1L3 MS4A15 WNK1 RUNDC3A TRPV5 RPL35A MUSK HNF4A AICDA SFTPC IL37 OR1D2 MARVELD3 RAP2A TRPM8 SUMF1 ACSM5

Column: 41419_2023_5788_MOESM3_ESM.txt--Unnamed_1038
Caption: on five independent GBM expression datasets for all the human TFs [33] (Supplementary Table **S2**)  Supplementary Table S2
Genes (33): HIC2 CACNB1 TREML2 MMP27 CILP OR6A2 IGSF9B MYOZ3 SYT13 CCDC134 ST6GAL1 UTS2R KLK5 ADGRF4 SYCE3 PDCD2 DNAI2 MVK THRA AGTR2 SEMG2 RSPH14 NSMAF TPRG1 FRMD1 PRRG2 CDKL1 EXOC6B CCR3 PCDHGA3 SYT2 MUC3A TP53TG5

Column: 41419_2023_5788_MOESM3_ESM.txt--Unnamed_1039
Caption: on five independent GBM expression datasets for all the human TFs [33] (Supplementary Table **S2**)  Supplementary Table S2
Genes (30): GAL3ST2 OOEP TMEM222 APBB2 EMILIN2 SFTPD GARIN4 N4BP2L1 NOS1 ABHD6 EGR4 TNMD TAL1 CAPN13 GNAT1 TMEM151B SNX1 TRIM31 LGALS14 RRH KLHL35 EMX1 CDA ATP2B3 MYF6 P2RY4 ZSCAN10 RNASET2 HS3ST5 ORMDL2

Column: 41419_2023_5788_MOESM3_ESM.txt--Unnamed_1040
Caption: on five independent GBM expression datasets for all the human TFs [33] (Supplementary Table **S2**)  Supplementary Table S2
Genes (28): PAK4 HRG SLC38A12 MYH2 NPFFR1 NRXN3 GLYATL1 FERD3L TRAPPC9 DOC2B SH3GL3 EEF2K GFRA4 SLC30A10 MC4R VPS53 OR14J1 DOCK6 TKTL1 CRISP1 IMPACT INPP4A LARP4B ADAMTS20 CACNB2 MFNG GNB3 TRPV4

Column: 41419_2023_5788_MOESM3_ESM.txt--Unnamed_1041
Caption: on five independent GBM expression datasets for all the human TFs [33] (Supplementary Table **S2**)  Supplementary Table S2
Genes (29): MAP3K9 HAPLN2 CEBPE TNS4 ARSD KAT5 PRPF18 ADCY1 ARHGEF15 SLC17A4 COL11A2 ALPG MYH4 GPR15 CELF3 FAM169A PRTN3 C1orf105 XPNPEP1 BLK ALDH3B2 IFT27 NRBF2 LZTS1 MVK PCDH11X SP6 ZNF419 SEBOX

Column: 41419_2023_5788_MOESM3_ESM.txt--Unnamed_1042
Caption: on five independent GBM expression datasets for all the human TFs [33] (Supplementary Table **S2**)  Supplementary Table S2
Genes (24): SFTPB NPHS2 ITIH4 DST TGM4 RNF39 HEXB NPFFR1 MYL3 MAP2K6 PACRG WNT6 CELA3B SUGP2 TSKS ASPHD1 SLC1A7 CCR4 EEF1AKMT2 ADAM11 CYLD CPA3 SERPINC1 GPR50

Column: 41419_2023_5788_MOESM3_ESM.txt--Unnamed_1043
Caption: on five independent GBM expression datasets for all the human TFs [33] (Supplementary Table **S2**)  Supplementary Table S2
Genes (34): PRSS50 SHH APOL4 PRRG3 H2BW2 GTPBP3 KLHL22 SAMD4A NKD1 ACAD10 TFR2 SLC10A2 GRK2 PNN DNAAF8 WNT7B UBE2D4 SCGB1A1 CTBP2 MYL1 ATXN3L TRIM10 PGK2 HR NFKBIL1 KLHL1 CXCR5 CAMKK2 FN3K EEF1AKMT2 SYNGR4 ANXA4 GNAT1 SLC14A2

Column: 41419_2023_5788_MOESM3_ESM.txt--Unnamed_1044
Caption: on five independent GBM expression datasets for all the human TFs [33] (Supplementary Table **S2**)  Supplementary Table S2
Genes (30): MYL2 UNKL ASB16 TOP3A XYLT1 HLA-DMA SERP1 DNAJC22 MYB FUT6 ADCY9 TBC1D25 WBP4 RS1 CLTB TTC22 PRSS50 PPME1 BBLN TSPAN1 PAX8 WNT6 AMELX L3MBTL1 GBX1 BIK SLC45A3 ITPK1 TAS1R2 HGH1

Column: 41419_2023_5788_MOESM3_ESM.txt--Unnamed_1045
Caption: on five independent GBM expression datasets for all the human TFs [33] (Supplementary Table **S2**)  Supplementary Table S2
Genes (27): FKBP8 APOBEC1 MYL3 SFTPC TRIM3 TSPYL2 KRT1 TTLL6 IL36RN ACOT6 ZIC5 CST5 SLC45A2 LPCAT4 TRPM8 TRPM5 AQP1 GABRB2 PPEF2 DNAAF1 OR51E2 HLA-DMB ODF1 B3GNT7 PCIF1 TSPAN32 FRY

Column: 41419_2023_5788_MOESM3_ESM.txt--Unnamed_1046
Caption: on five independent GBM expression datasets for all the human TFs [33] (Supplementary Table **S2**)  Supplementary Table S2
Genes (29): JMJD6 CACNG4 ZCCHC14 CA5A GABRP JAK3 MTHFR ACTL7A KNL1 TAP2 DTX3 IL5 GIT1 HBE1 PRKCA IL25 SFTPD HLA-DOA TTC22 KNDC1 C17orf78 LHX3 CFAP74 KCNG4 COQ6 TBX6 DOHH CTAG2 GDPD5

Column: 41419_2023_5788_MOESM3_ESM.txt--Unnamed_1047
Caption: on five independent GBM expression datasets for all the human TFs [33] (Supplementary Table **S2**)  Supplementary Table S2
Genes (32): ZDHHC14 TUB ICAM1 MTERF4 FCN2 DPEP3 NUAK1 CAPN11 TSPAN32 IGL AJAP1 TASL SLC6A6 HEATR9 GSK3A OR2H2 LPIN3 TSSK3 NFATC2 SPINK4 HLA-DPA1 MMP20 VPS53 POFUT2 RBP4 DOCK9 BPIFA1 DRC2 LETM1 MYH8 PAK5 HPX

Column: 41419_2023_5788_MOESM3_ESM.txt--Unnamed_1048
Caption: on five independent GBM expression datasets for all the human TFs [33] (Supplementary Table **S2**)  Supplementary Table S2
Genes (30): TMEM102 TCL1A TTC39A SLC14A2 IGSF9B ACSBG2 ABCC9 EDDM3B SLC22A17 IBA57 TRMT1 SLC5A2 CACNA1C H2BC15 OXCT2 GRIK3 AP1M2 NUDT7 TGM5 AMBN RASGRP2 WFDC8 DNAJC5B HSF4 RPL22 ATP12A HLA-DPB1 DNAI2 MICAL2 TUBA8

Column: 41419_2023_5788_MOESM3_ESM.txt--Unnamed_1049
Caption: on five independent GBM expression datasets for all the human TFs [33] (Supplementary Table **S2**)  Supplementary Table S2
Genes (30): LDLR HLA-DRB1 TUBGCP2 ALS2CL CAMKV GALP CHRNE STRA6 BCAT2 ZNF771 SLC5A7 ATP1A4 KRT79 ACP4 DOCK9 ATP5F1C ASB4 SFTPC TTBK2 PAQR5 OR12D3 WDR48 PCDH1 MDM2 DOLPP1 CCL7 HMX1 ZBTB7A MS4A2 ZSCAN1

Column: 41419_2023_5788_MOESM3_ESM.txt--Unnamed_1050
Caption: on five independent GBM expression datasets for all the human TFs [33] (Supplementary Table **S2**)  Supplementary Table S2
Genes (31): WFDC11 SPRR2B CBX2 CD209 DYSF NUFIP1 CAV3 SLC12A9 SYT13 ABCG5 UBASH3A ATP1A3 CYP3A43 PDE8A EPS8L1 SLC6A11 SEMA6C ZNF335 DNAAF8 CIDEC CA7 CXCL17 GRIP2 AOX1 BTG4 EMX1 AMACR NOS1 DSC3 THEM6 CLEC4G

Column: 41419_2023_5788_MOESM3_ESM.txt--Unnamed_1051
Caption: on five independent GBM expression datasets for all the human TFs [33] (Supplementary Table **S2**)  Supplementary Table S2
Genes (31): EPM2A ATP2A3 SLC22A8 EDN3 FCGR2C PMEL PTPN21 KIF13A KCNK7 WFDC8 UBOX5 DNAH17 APOBEC2 PVR NPPB PAK4 SCNN1G CIMIP4 MC2R EPS8L1 ARHGEF28 SRMS AVPR2 AXIN2 MIER2 PADI3 PDE4A AMBP U2AF2 GPR20 HOXB6

Column: 41419_2023_5788_MOESM3_ESM.txt--Unnamed_1052
Caption: on five independent GBM expression datasets for all the human TFs [33] (Supplementary Table **S2**)  Supplementary Table S2
Genes (27): ASB4 ABCB11 HADHA SENP5 RPS28 TAPT1 CRYGC LIPE AKAP8L UBASH3A PRSS33 CFI ATP2A1 ABCB5 SSX1 MRTFA GGA2 TFG UCP1 FZD9 HBQ1 WNT1 ADCY1 SLC22A14 NOS1 DIPK2B RCVRN

Column: 41419_2023_5788_MOESM3_ESM.txt--Unnamed_1053
Caption: on five independent GBM expression datasets for all the human TFs [33] (Supplementary Table **S2**)  Supplementary Table S2
Genes (27): CACNB2 ARHGEF12 SLC5A2 KRT37 NPR1 MCF2L UMOD GHRH SMPD1 NFATC1 PRSS53 RAB17 PKHD1 DOC2B WLS NCKIPSD OR1A2 ZFP57 ELOVL3 SLC25A42 PAX2 SYT5 JCHAIN HDGFL3 CPA5 IL4 STAG3

Column: 41419_2023_5788_MOESM3_ESM.txt--Unnamed_1054
Caption: on five independent GBM expression datasets for all the human TFs [33] (Supplementary Table **S2**)  Supplementary Table S2
Genes (30): IL6 FCRL4 H1-5 NPR3 SPINK1 NTN3 PSG9 TFF2 PTEN CLDN17 SIRT4 IVD ACVR1B ANKRD36 CACNB2 TNPO2 SLC5A5 ADAM18 ROS1 CASQ2 OR2B6 DNHD1 KIAA1614 DOCK6 VRTN PGLYRP4 ADH6 FOXP2 GPR21 UNC119

Column: 41419_2023_5788_MOESM3_ESM.txt--Unnamed_1055
Caption: on five independent GBM expression datasets for all the human TFs [33] (Supplementary Table **S2**)  Supplementary Table S2
Genes (30): SLC22A7 CPN1 ATXN3L UNC93A GAPDHS RBP4 IQCF5 INHBA POM121L2 THRSP PTCD2 PSMB1 CACHD1 SLC6A4 MED27 NTSR1 PRDX3 INO80B SLIT1 SQSTM1 TNNT2 MTCL2 SCEL GPR173 UCP3 A1CF CRYGA POLR2C RSPO1 CXCR5

Column: 41419_2023_5788_MOESM3_ESM.txt--Unnamed_1056
Caption: on five independent GBM expression datasets for all the human TFs [33] (Supplementary Table **S2**)  Supplementary Table S2
Genes (28): KCNH1 SYNGAP1 CAMK2G RFLNA ARHGEF6 SYT12 LAMA3 ADH1C GSTA3 UPB1 ATP2B3 HUWE1 ANKRD16 LENG9 TEX28 SHANK1 HRG CYP4F12 ADCY9 SPATA46 PLLP TNNI3 ITGAM TNNT2 PMEL CACNG5 KCNC4 RTBDN

Column: 41419_2023_5788_MOESM3_ESM.txt--Unnamed_1057
Caption: on five independent GBM expression datasets for all the human TFs [33] (Supplementary Table **S2**)  Supplementary Table S2
Genes (27): AKR1E2 RETN ADCY9 TBC1D25 SENP5 NIPAL2 SPX RANBP3 SFTPC TMPRSS11D GPLD1 PVR BOLL DKKL1 MUC3A SEC14L3 TNNT3 MIER2 ITGB2 CCKAR UPK3A MKRN2 ZC3H13 PRKAG2 ATP12A IBA57 TACR2

Column: 41419_2023_5788_MOESM3_ESM.txt--Unnamed_1058
Caption: on five independent GBM expression datasets for all the human TFs [33] (Supplementary Table **S2**)  Supplementary Table S2
Genes (28): LPCAT4 AMBP YIPF6 DNAJB12 PALS1 SNX1 ADD1 CEP152 IL37 SPRR2G NR2E3 SYTL5 KIF17 SGCA CCKBR CTRC POM121L2 ODF1 FANCA USP5 LAIR1 TNP2 TCL1A CA5A ADAM2 RECQL5 FXYD7 TEX101

Column: 41419_2023_5788_MOESM3_ESM.txt--Unnamed_1059
Caption: on five independent GBM expression datasets for all the human TFs [33] (Supplementary Table **S2**)  Supplementary Table S2
Genes (27): FZD8 SERPINB11 MS4A8 LCP2 DUSP7 OPN4 ATP1A3 AFF2 DNAI2 UPK1B MVK CHRNA10 PON2 SSTR3 GNAO1 VDR TPO ADAM20 SH2D6 CYP2A7 BCAS3 GABRA5 IL36RN CLCN1 GPR78 C8A GPR153

Column: 41419_2023_5788_MOESM3_ESM.txt--Unnamed_1060
Caption: on five independent GBM expression datasets for all the human TFs [33] (Supplementary Table **S2**)  Supplementary Table S2
Genes (24): OMP MLN TRMT9B SGCG SGCD PRICKLE3 AQP3 KCNK17 SAMD4B TKTL1 SNTB1 ACKR5 POMT2 TRAPPC9 HNF1B GUCY2C SIGLEC16 APOOL DTNB ANXA10 MAGEC3 VENTX KLHL11 NTN1

Column: 41419_2023_5788_MOESM3_ESM.txt--Unnamed_1061
Caption: on five independent GBM expression datasets for all the human TFs [33] (Supplementary Table **S2**)  Supplementary Table S2
Genes (24): SFTPC IKZF4 HECW1 GP9 CRNN DUOXA2 MVK HACD4 ECEL1 ALPG STPG4 TRPM3 KRTAP4-12 RASSF7 CDH15 B4GALT1 DCUN1D1 CDKL1 A4GNT CBLC SEC16B DYNLT2 RMDN3 CSMD1

Column: 41419_2023_5788_MOESM3_ESM.txt--Unnamed_1062
Caption: on five independent GBM expression datasets for all the human TFs [33] (Supplementary Table **S2**)  Supplementary Table S2
Genes (26): GTF2H5 PEX5 PON1 PRSS1 CYP3A43 CLDN20 IGHMBP2 GPRC5D ATP5F1A BCAT2 GPR27 PEX16 CCT8L2 CLDN18 TULP1 EPX VPREB3 OR1A1 SLC9A7 P4HA3 MS4A2 PGM5 PPP3CC BRD8 THRSP NCR2

Column: 41419_2023_5788_MOESM3_ESM.txt--Unnamed_1063
Caption: on five independent GBM expression datasets for all the human TFs [33] (Supplementary Table **S2**)  Supplementary Table S2
Genes (28): MUC3A PKDREJ GABRA5 AGRN LTBR VWA5B2 CXCR3 DNAJC5G DNAH3 TAPT1 RAB27B ANGPT4 WDR62 CA7 ANGPTL6 ZNF556 ADAMTS2 TPTE MYH8 N4BP2L1 APCS SLC6A7 OPRD1 PTGER3 MAT1A CYLC1 OPRM1 ZNF335

Column: 41419_2023_5788_MOESM3_ESM.txt--Unnamed_1064
Caption: on five independent GBM expression datasets for all the human TFs [33] (Supplementary Table **S2**)  Supplementary Table S2
Genes (26): PDZD7 BRF1 CCKBR OR1F1 TRHR PRR23E MZT2B GJB4 ATP9A PI3 EPS8L1 OR2J2 WFDC2 ZKSCAN1 RAB3D PRKCA ASCL3 MET WFDC8 SPIN2A CFAP74 PCDHB4 HTR4 PRM1 LARGE1 IQSEC3

Column: 41419_2023_5788_MOESM3_ESM.txt--Unnamed_1065
Caption: on five independent GBM expression datasets for all the human TFs [33] (Supplementary Table **S2**)  Supplementary Table S2
Genes (26): SYT2 GPR61 COL13A1 APOBEC3G TM4SF5 IL22 OR3A2 WNT1 TCF25 UTS2R MYRF IGSF10 OSGIN2 MYBPC2 TRPC3 IL13 OR2H1 PLCH1 HCRT PPP2R2D MMP7 ROBO4 SYNJ2 GDF3 MST1R KAT8

Column: 41419_2023_5788_MOESM3_ESM.txt--Unnamed_1066
Caption: on five independent GBM expression datasets for all the human TFs [33] (Supplementary Table **S2**)  Supplementary Table S2
Genes (23): AQP6 SPATA16 TET3 PCDHGC4 UGT2B15 KLK4 LILRA1 GCG ADRA2B TMEM63A FOXH1 EXOC3L2 TSHB ZNF236 MMP19 ADARB2 B3GNT4 GRIN2B GPR31 ARAP2 WNT10B TP73 ATOH1

Column: 41419_2023_5788_MOESM3_ESM.txt--Unnamed_1067
Caption: on five independent GBM expression datasets for all the human TFs [33] (Supplementary Table **S2**)  Supplementary Table S2
Genes (24): NCAM1 ABCC9 OVGP1 GABRG3 SHH DUOXA1 CCDC57 ANK2 TRMT9B ACOXL ECE2 C8A EIF2AK4 PANX2 MLANA CLTA BARX2 PAH PITPNM3 PLD1 WNT5B PIP5K1A NTN3 KRT85

Column: 41419_2023_5788_MOESM3_ESM.txt--Unnamed_1068
Caption: on five independent GBM expression datasets for all the human TFs [33] (Supplementary Table **S2**)  Supplementary Table S2
Genes (23): SLC13A2 SEPTIN4 C8G SLC23A1 DOK7 LCN1 IL33R HS3ST6 CDKL5 CALHM6 WNT6 COL4A3 TMPRSS13 TMPRSS6 TCTN2 CD1E P2RX1 KCNK10 GPRC5D PLA2G7 POU6F1 WT1 C11orf16

Column: 41419_2023_5788_MOESM3_ESM.txt--Unnamed_1069
Caption: on five independent GBM expression datasets for all the human TFs [33] (Supplementary Table **S2**)  Supplementary Table S2
Genes (23): XCR1 OBSCN ST14 CNPY4 GPR157 NPAP1 S1PR5 GPR32 BARHL1 KDM4C PRR23E FGFBP1 NAA11 ST6GAL1 CD6 CPNE6 H1-6 UNKL UPK2 HSPA12A CD1B P2RX3 DLG3

Column: 41419_2023_5788_MOESM3_ESM.txt--Unnamed_1070
Caption: on five independent GBM expression datasets for all the human TFs [33] (Supplementary Table **S2**)  Supplementary Table S2
Genes (22): EPCAM FSCB CDHR5 ARL10 SEMA6B LTB4R XPNPEP2 NCOR2 LAG3 DLGAP2 ADGRF1 KAT8 MYRF PCDHB1 ANKRD53 PLA2G3 NECAB2 KCNE2 NUP210L SOAT2 ARHGEF16 MUC1

Column: 41419_2023_5788_MOESM3_ESM.txt--Unnamed_1071
Caption: on five independent GBM expression datasets for all the human TFs [33] (Supplementary Table **S2**)  Supplementary Table S2
Genes (24): CYP3A43 CASP10 FAM194C DUOX2 KRT75 CDH8 NEUROD4 ZBTB32 NXPE4 INSRR TAL1 GPATCH4 NAGA PTPN22 SYT2 WNT3 PNMA3 ING4 VAC14 ITGA2B CABP4 OBP2A BICDL1 CLCN7

Column: 41419_2023_5788_MOESM3_ESM.txt--Unnamed_1072
Caption: on five independent GBM expression datasets for all the human TFs [33] (Supplementary Table **S2**)  Supplementary Table S2
Genes (25): ATRX S100A5 KLHL11 ANKRD53 TRIM10 IL5RA PGLYRP4 WNT11 NPVF KIF1C ZBTB7B COXFA4L2 SIX2 UNC93B1 IL36R SIX3 NCF4 GRIN2D DOCK9 KCNMA1 C4orf17 RS1 MYH7B P2RX6 MIP

Column: 41419_2023_5788_MOESM3_ESM.txt--Unnamed_1073
Caption: on five independent GBM expression datasets for all the human TFs [33] (Supplementary Table **S2**)  Supplementary Table S2
Genes (24): CDK15 EPB42 SNX1 GBX1 AP2A2 IL22 CAMK1G APOL2 SC5D SORBS3 NMUR1 LGALS13 TXNDC2 CEACAM3 DUOX1 ZNF221 OGA OR52A1 CA5A ISX S100A14 CAGE1 SERPINB2 CSH2

Column: 41419_2023_5788_MOESM3_ESM.txt--Unnamed_1074
Caption: on five independent GBM expression datasets for all the human TFs [33] (Supplementary Table **S2**)  Supplementary Table S2
Genes (26): AAK1 SHANK2 MUC13 SERPINA5 ACY3 GIPR MLLT10 AGAP2 RDH8 PRDM2 SPATA31H1 CDSN PNMA3 KRT33B SQSTM1 SPAG11A CACNA1A GJD2 ADAM29 ZNF384 POLL PRB3 GSK3A KCNQ3 BUD31 SLC4A1

Column: 41419_2023_5788_MOESM3_ESM.txt--Unnamed_1075
Caption: on five independent GBM expression datasets for all the human TFs [33] (Supplementary Table **S2**)  Supplementary Table S2
Genes (23): FLYWCH1 ZNF446 STAB2 GAST ITIH1 GUCA1B SLC5A2 SCARB1 ACO2 PAX1 GPR132 DSCAML1 GNAS CST6 CDX4 GUCA2A HSD17B11 TNS1 IL33R AMPD3 NPTXR SLC30A2 AKAP5

Column: 41419_2023_5788_MOESM3_ESM.txt--Unnamed_1076
Caption: on five independent GBM expression datasets for all the human TFs [33] (Supplementary Table **S2**)  Supplementary Table S2
Genes (25): ADARB2 MARVELD3 DKK4 SLC1A7 FHIP1A ADAMTSL3 MPIG6B ZNF467 TRA BSND LALBA SYT12 WNK4 PAX9 PTH1R NAGLU CT55 GAS2 SERPINB8 DNAAF1 CEP295 IL19 LDLRAD4 ZNF414 EPN1

Column: 41419_2023_5788_MOESM3_ESM.txt--Unnamed_1077
Caption: on five independent GBM expression datasets for all the human TFs [33] (Supplementary Table **S2**)  Supplementary Table S2
Genes (25): SEMA3F COL4A6 SRRM2 WNK2 ZNF771 ATP2B3 FZD5 OGT PLCG2 OR10J1 TBX21 RAPGEF3 C5AR2 RNASEL TNFRSF17 IGF2BP1 CASKIN1 NAGLU PROK1 FBLN1 CAV3 NIN SSUH2 MYOZ3 PTGER1

Column: 41419_2023_5788_MOESM3_ESM.txt--Unnamed_1078
Caption: on five independent GBM expression datasets for all the human TFs [33] (Supplementary Table **S2**)  Supplementary Table S2
Genes (26): EMX1 A4GNT ESR2 CPB2 ATP2B3 MASP2 GNAO1 OR2H2 BMP8A SLC22A8 SOX10 PLEK GPR35 IL18BP POLR2A BAHCC1 TMEM88 RNASEH2B TNXB ZNF785 SLC5A4 ADRB1 PDGFB HAS1 PTK6 PSMD11

Column: 41419_2023_5788_MOESM3_ESM.txt--Unnamed_1079
Caption: on five independent GBM expression datasets for all the human TFs [33] (Supplementary Table **S2**)  Supplementary Table S2
Genes (27): MROH9 LRRC23 EHMT1 ZNRF4 CAPN13 SLC45A2 LFNG KPNA1 CCR9 NTF3 PRX SNPH GNAO1 TAS2R1 CHRM4 DISP3 IFNA21 ACVR1B DHRS12 AMACR SASH3 SACK1H IL38 HCRTR2 MYO7B CFHR4 FKBP1B

Column: 41419_2023_5788_MOESM3_ESM.txt--Unnamed_1080
Caption: on five independent GBM expression datasets for all the human TFs [33] (Supplementary Table **S2**)  Supplementary Table S2
Genes (27): SCT SERPINA10 GLYATL1 EFCC1 AAK1 NLGN2 PAK4 PAIP1 MAP2K7 MOS NKAIN3 PLA2G2E NEU3 TAS2R4 CRHR2 NRG1 MTAP KLK13 HMHB1 NAALADL1 SLC6A7 NMT2 CENPO PTPN1 FAM20A PLA2G12B UMOD

Column: 41419_2023_5788_MOESM3_ESM.txt--Unnamed_1081
Caption: on five independent GBM expression datasets for all the human TFs [33] (Supplementary Table **S2**)  Supplementary Table S2
Genes (24): CD84 HAO2 OR2S2 SYNGR4 OR3A3 CA1 VN1R2 CFAP157 GIPC2 SLC6A11 LCE3D DLGAP1 SLC17A4 NPPA PAX8 BTNL3 TEK CALCOCO1 ADCY1 SLC7A1 OSGIN1 OSBP2 RABIF KPLCE

Column: 41419_2023_5788_MOESM3_ESM.txt--Unnamed_1082
Caption: on five independent GBM expression datasets for all the human TFs [33] (Supplementary Table **S2**)  Supplementary Table S2
Genes (29): MAGIX JRK TAF1 NOS1AP CAMSAP3 BCORL1 HMOX2 PPM1A TBC1D8B CHST3 SRC SLC9A3 SLC30A2 GRPR CD5L SPATA31E1 TEX13A CDH7 BMP1 HOXC12 PHF7 IGHMBP2 KDM4B TRPV4 PRSS21 DGAT2 POU2F3 ADARB1 ADAM7

Column: 41419_2023_5788_MOESM3_ESM.txt--Unnamed_1083
Caption: on five independent GBM expression datasets for all the human TFs [33] (Supplementary Table **S2**)  Supplementary Table S2
Genes (28): NEU3 HUNK RALGAPA1 TULP2 GATA2 MLNR DEF6 HTR4 TRIM31 SEMA4G CACNG1 ABO SLC10A2 CDH8 NRSN2 OR12D3 SPINK7 EFNA2 CHAT CALML3 MAB21L4 CD6 CLDN18 CCL19 HFE STYK1 SLC35F6 YBX1

Column: 41419_2023_5788_MOESM3_ESM.txt--Unnamed_1084
Caption: on five independent GBM expression datasets for all the human TFs [33] (Supplementary Table **S2**)  Supplementary Table S2
Genes (24): HOXC5 EFNA3 PRX HTR5A SPEF1 ZNRF4 SLC18A1 OR1A2 KCNK7 WDR59 TM6SF2 GLYR1 GAL3ST2 CARD14 PREX2 P3H2 LTK FASLG PPP2R2D UPK1A GPR50 NUDT21 NENF ILDR1

Column: 41419_2023_5788_MOESM3_ESM.txt--Unnamed_1085
Caption: on five independent GBM expression datasets for all the human TFs [33] (Supplementary Table **S2**)  Supplementary Table S2
Genes (26): SCUBE1 CHRNG CLEC3A LRRN2 SLC15A1 FAM178B PROZ CASKIN2 SLC18A3 FFAR2 TMEM92 PAFAH1B2 NT5M TRIM31 PLEKHA8 PDE5A MPZL1 XCR1 KRT23 ANO8 HTR6 PI4K2B ASB16 MAP7 ZBED2 MUC5AC

Column: 41419_2023_5788_MOESM3_ESM.txt--Unnamed_1086
Caption: on five independent GBM expression datasets for all the human TFs [33] (Supplementary Table **S2**)  Supplementary Table S2
Genes (26): B3GNT7 SYNJ2 OPRM1 SPEF1 ZNHIT2 FGF17 PEX5 REEP5 TACR1 TRPV5 TEF GIMAP4 B9D2 SPTBN4 CACNB2 CLEC1B IL25 CIMAP1A RBMS3 SPAM1 FXR2 ADGB PEX16 ENPP7 ANGPTL7 PERM1

Column: 41419_2023_5788_MOESM3_ESM.txt--Unnamed_1087
Caption: on five independent GBM expression datasets for all the human TFs [33] (Supplementary Table **S2**)  Supplementary Table S2
Genes (27): RXFP3 ABCB11 ECPAS IBA57 MTAP SLAMF7 NECTIN1 KLHL17 AGXT2 NPFFR1 PDIA2 CEACAM3 RPL3L PLLP ANK1 FCRLA SLC22A14 ZNF174 CHRNA4 DOCK6 CTBP2 LMAN1L CSRP3 FUT9 ZDHHC7 SPINT1 MSLN

Column: 41419_2023_5788_MOESM3_ESM.txt--Unnamed_1088
Caption: on five independent GBM expression datasets for all the human TFs [33] (Supplementary Table **S2**)  Supplementary Table S2
Genes (23): IL1RN KHDRBS2 NPR3 FGF5 TMPRSS15 CSNK1E MROH2A SEMA4G MUC16 PAX7 MTOR MYH14 SCAF1 SFT2D3 PRLH VWA7 TRIM42 KCNK9 SPP2 L3MBTL1 NEBL TMEM127 SPAG11B

Column: 41419_2023_5788_MOESM3_ESM.txt--Unnamed_1089
Caption: on five independent GBM expression datasets for all the human TFs [33] (Supplementary Table **S2**)  Supplementary Table S2
Genes (26): GPT DRD2 TIMELESS LENG9 DHX32 CACNA1F GABRA5 LDB1 HSH2D SRC BOK RAB3A ADORA1 TRIML1 TRIM62 UCN3 MAB21L4 CAPN9 HACL2 PDC NMUR1 UCP3 CRYBA4 ACO2 FAM163A MPIG6B
